Paper: PMC11732382
Gene lists read by software from the paper's tables and supplementary files (Rummagene). Names were converted to human gene symbols, whatever the organism studied; row order is not kept.

Column: zgfazz-27-11-805.nxml-表1-Gene
Genes (10): VEGFA PDGFA HGF ANGPTL2 VEGFB ANGPTL1 FGF2 MMP2 PDGFB VEGFC
